Paper: PMC3841189
Source: Rummagene, which extracts columns of genes from supplementary tables. Genes are given as human symbols even where the study used another organism, and not in the table's order.

Column: pone.0081744.s004.docx-0-Gene
Caption: Relative mRNA expression was quantified by the 2-∆CT method. Primer sequences are shown in **Table S1**  Primers for quantitative RT-PCR. (DOCX)  Click here for additional data file
Genes (10): P2RY1, P2RX4, GAPDH, CX3CR1, SLC1A3, CXCR4, SLC1A2, P2RY12, CCR2, P2RX7
